Gene lists read by software from the paper's tables and supplementary files (Rummagene). Names were converted to human gene symbols, whatever the organism studied; row order is not kept.

Genes (6): IGF1, INSIG1, TG, MED13L, HADHB, PPP1R16B
Column: 12864_2021_7745_MOESM1_ESM.xlsx-TableS4-Unnamed_1; 12864_2021_7745_MOESM1_ESM.xlsx-TableS5-Unnamed_2; 12864_2021_7745_MOESM1_ESM.xlsx-TableS11-Unnamed_1; 12864_2021_Article_7745.nxml--Gene
Caption: A maximum of 64,784 participants were included in discovery association analysis (Table **1**)  Additional file 1

Genes (168): CRABP2, ARHGEF11, MPC2, CERS2, VSIG8, HSPA1B, DCAF8, EXOC3L4, MNDA, METTL25B, MED24, FCGR2A, COP1, ANKRD35, SLC39A1, C1orf226, LYSMD1, MPZ, CCT3, MRPS21, BRD2, USP30, ORMDL3, LDLRAP1, CD1E, ARHGEF2, RTCA, GBA1, COPA, PIGM, STRIP1, GANAB, SEMA6C, PLOD1, RHBG, HLA-DOB, CTSK, SLAMF9, TRAF3, THBS3, ATP1A4, SEMA4A, TNFAIP2, MUC1, SYT11, HDGF, MAB21L3, ADAR, SPTA1, CD1B, FAM234A, PSRC1, GSDMA, TTC24, RBM8A, CD84, SLC26A8, S100A14, POLR3C, NUDT17, NUP210L, KIAA2013, IFI16, F11R, TPM3, TAGLN2, LIX1L, CBL, NLRP6, WARS2, ADAM15, GABPB2, OTUD7B, HSD17B7, PRKAB2, SLC16A1, ZNF793, NCSTN, RXRG, PAQR6, PLEC, S100A11, CASQ1, TAPBP, NOTCH2, TCF19, FLAD1, SH2D1B, ITPR3, TDRKH, FCRL1, IGSF8, GATAD2B, ECM1, OLFML2B, TARS2, FCGR3A, TMEM79, FLG, HAO2, CHIA, HCN3, CD48, TIPRL, FDPS, HRNR, BAK1, PCP4L1, PDE4DIP, S100A3, GOLPH3L, ANO2, TSTD1, SERPINC1, FCRL3, ZFP14, SLAMF1, NRBP1, NBPF9, SMIM29, CHD1L, GPHRB, ANXA9, VPS45, RPRD2, SNAPIN, WDR3, PRDX6, SLC22A15, MAPK13, ANKRD34A, TPM4, AIM2, OVGP1, DCST2, SLC27A3, PPOX, LCE1D, C1orf54, S100A13, MAPKBP1, GLMP, LMNA, SLAMF7, SMG5, SRGAP2C, PRUNE2, PLEKHA6, NAXE, HAX1, PMF1, MTMR11, S100A10, FCER1A, ANP32E, SDHC, S100A12, DDX20, ACP6, GSTM1, SHC1, RIT1, IL6R, USF1, ARNT, AMIGO1, TOMM40L, LRIG2
Column: 12864_2021_7745_MOESM1_ESM.xlsx-TableS6-Unnamed_2
Caption: A maximum of 64,784 participants were included in discovery association analysis (Table **1**)  Additional file 1

Genes (6): ACKR1, AK3, MED24, BAK1, HBS1L, SH2B3
Column: 12864_2021_7745_MOESM1_ESM.xlsx-TableS10-Unnamed_2; 12864_2021_7745_MOESM1_ESM.xlsx-TableS12-Table_S12_Bioinformatic_follow-up_of_the_independent_variants_identified_in_the_step-wise_conditional_analysis
Caption: A maximum of 64,784 participants were included in discovery association analysis (Table **1**)  Additional file 1

Paper: PMC8191001
